Gene lists read by software from the paper's tables and supplementary files (Rummagene). Names were converted to human gene symbols, whatever the organism studied; row order is not kept.

Genes (8): MTBP COG6 APPBP2 RTTN ELP3 ADGRL2 VPS41 CSNK1G1
Column: gkad1180.nxml-Table_1-Gene

Paper: PMC10853781
